Paper: PMC3508879
Gene lists read by software from the paper's tables and supplementary files (Rummagene). Names were converted to human gene symbols, whatever the organism studied; row order is not kept.

Column: 1756-8722-5-70.nxml--Target
Caption: To date, only **2**  FDA approved Antibody-Drug Conjugates and selected others undergoing clinical development for cancer therapyCD33CD30 (TNFR)HER-2CD22CD56CD19
Genes (5): CD19 CD22 CD33 ERBB2 NCAM1
